Gene lists read by software from the paper's tables and supplementary files (Rummagene). Names were converted to human gene symbols, whatever the organism studied; row order is not kept.

Genes (61): ABCA10, AGBL3, ANKDD1B, ASAH2B, C1orf167, C22orf31, C6orf52, CCDC144A, CEACAM19, CPSF4L, CRYGN, CTXN1, CYYR1, DDTL, DEPDC4, EBLN2, EPCIP, GNRH2, GPR21, GPR27, GPR63, GVQW3, H1-8, IGFL4, IGIP, LEKR1, LRRC75B, MAGEE2, METTL24, MS4A4E, MYMX, NBPF11, NBPF3, NMUR1, PGPEP1L, PRICKLE4, PSPN, RERGL, RNF212, RNF215, SEM1, SLC35F4, SMIM17, TAFA3, TAS1R1, TEX22, TMEM235, TRIM61, TRIM73, TTLL3, UTS2B, XNDC1N, ZCCHC18, ZFAND4, ZNF154, ZNF233, ZNF582, ZNF626, ZNF677, ZNF75D, ZNF891
Column: pr3c00545_si_002.xlsx-Supplementary_Table_S1-Supplementary_Table_S1_Description_of_the_61_MPs; pr3c00545_si_002.xlsx-Supplementary_Table_S1-Unnamed_1
Caption: pr3c00545_si_002.xlsx

Genes (20): AGBL3, C6orf52, CTXN1, EBLN2, GPR27, GPR63, H1-8, LEKR1, METTL24, PGPEP1L, RERGL, TAS1R1, TMEM235, TRIM61, TRIM73, XNDC1N, ZNF582, ZNF626, ZNF677, ZNF891
Column: pr3c00545_si_002.xlsx-Supplementary_Table_S2-Supplementary_Table_S2_Description_of_the_20_final_candidates; pr3c00545_si_002.xlsx-Supplementary_Table_S2-Unnamed_1; pr3c00545_si_002.xlsx-Supplementary_Table_S3-Unnamed_2
Caption: pr3c00545_si_002.xlsx

Genes (9): ALOX15B, COL15A1, GPR63, INHA, STAG3, TRIM61, TRIM73, ZNF582, ZP2
Column: pr3c00545_si_002.xlsx-Supplementary_Table_S4-Unnamed_2
Caption: pr3c00545_si_002.xlsx

Paper: PMC10775140
